Paper: PMC6515894
Source: Rummagene, which extracts columns of genes from supplementary tables. Genes are given as human symbols even where the study used another organism, and not in the table's order.

Column: CNS-25-772.nxml--Primer
Caption: ABI 7500 SDS system (Applied Biosystems, USA). The primer sequences are shown in Table **1**  Primers used for real‐time PCRCAMPCRISP3LTFOLR1BPICTSGPGLYRP1ARG1OLFM4CEACAM8ECRPLINC00968DPY19L1p1DEFA8PDEFT1P2DDX11L10MTMR9LPβ‐ACTIN
Genes (10): ARG1 BPI CAMP CEACAM8 CRISP3 CTSG LTF OLFM4 OLR1 PGLYRP1
